Paper: PMC9135325
Source: Rummagene, which extracts columns of genes from supplementary tables. Genes are given as human symbols even where the study used another organism, and not in the table's order.

Column: v1.xml-Table_2-Cytokine
Genes (14): CCL19, CCL3, CCL4, CXCL10, CXCL11, CXCL8, CXCL9, IL10, IL15, IL17A, IL2, IL4, IL5, IL6
